Paper: PMC7426400
Source: Rummagene, which extracts columns of genes from supplementary tables. Genes are given as human symbols even where the study used another organism, and not in the table's order.

Column: Data_Sheet_1.docx-3-ARID3A
Caption: the AUC (Lobo, 2007) obtained on different data resources and different classification models in **Supplementary Material**  Click here for additional data file
Genes (11): SREBF1, GATA1, E2F4, RUNX3, NR2C2, ETS1, USF2, IRF3, TAF1, MXI1, CEBPB

Column: Data_Sheet_1.docx-3-ATF1
Caption: the AUC (Lobo, 2007) obtained on different data resources and different classification models in **Supplementary Material**  Click here for additional data file
Genes (11): EZH2, SREBF2, E2F6, TAL1, CEBPD, JUN, YY1, NR2F2, MYBL2, GATA2, RXRA

Column: Data_Sheet_1.docx-3-ATF2
Caption: the AUC (Lobo, 2007) obtained on different data resources and different classification models in **Supplementary Material**  Click here for additional data file
Genes (11): FOS, GATA3, CHD4, SRF, JUND, TBP, MYC, ZBTB7A, SIN3A, NRF1, EGR1

Column: Data_Sheet_1.docx-3-ATF3
Caption: the AUC (Lobo, 2007) obtained on different data resources and different classification models in **Supplementary Material**  Click here for additional data file
Genes (11): HCFC1, ELF1, SMARCA4, TCF12, STAT1, KAT2B, ZNF143, PML, CREB1, NCOR1, FOSL1

Column: Data_Sheet_1.docx-3-BACH1
Caption: the AUC (Lobo, 2007) obtained on different data resources and different classification models in **Supplementary Material**  Click here for additional data file
Genes (10): TCF7L2, POU2F2, CREBBP, FOSL2, ELK1, SMARCB1, STAT2, NFATC1, HDAC1, MAX

Column: Data_Sheet_1.docx-3-BCL3
Caption: the AUC (Lobo, 2007) obtained on different data resources and different classification models in **Supplementary Material**  Click here for additional data file
Genes (10): FOXA2, SP1, CTCF, ELK4, NFIC, STAT3, RELA, TEAD4, MAZ, HDAC2

Column: Data_Sheet_1.docx-3-BRCA1
Caption: the AUC (Lobo, 2007) obtained on different data resources and different classification models in **Supplementary Material**  Click here for additional data file
Genes (10): TRIM28, SP4, STAT5A, EP300, MEF2A, NFYA, CUX1, REST, HNF4A, FOXM1

Column: Data_Sheet_1.docx-3-CBX8
Caption: the AUC (Lobo, 2007) obtained on different data resources and different classification models in **Supplementary Material**  Click here for additional data file
Genes (10): E2F1, RFX5, GABPA, IRF1, SUZ12, ESRRA, USF1, SPI1, MTA3, NFYB

Column: Data_Sheet_1.docx-5-ARID3A
Caption: the AUC (Lobo, 2007) obtained on different data resources and different classification models in **Supplementary Material**  Click here for additional data file
Genes (11): NFYB, ETS1, TRIM28, E2F4, MTA3, GABPA, RELA, SP4, IKZF1, CEBPB, SUZ12

Column: Data_Sheet_1.docx-5-ATF1
Caption: the AUC (Lobo, 2007) obtained on different data resources and different classification models in **Supplementary Material**  Click here for additional data file
Genes (11): GATA1, NR2C2, SPI1, TAF1, USF1, CEBPD, E2F6, MXI1, IRF1, REST, EZH2

Column: Data_Sheet_1.docx-5-ATF2
Caption: the AUC (Lobo, 2007) obtained on different data resources and different classification models in **Supplementary Material**  Click here for additional data file
Genes (11): MYBL2, RFX5, NR2F2, CHD4, SREBF1, EGR1, IRF3, GATA2, FOS, USF2, TAL1

Column: Data_Sheet_1.docx-5-ATF3
Caption: the AUC (Lobo, 2007) obtained on different data resources and different classification models in **Supplementary Material**  Click here for additional data file
Genes (11): TBP, ELF1, RXRA, FOSL2, CREB1, JUN, NR3C1, YY1, GATA3, MYC, SREBF2

Column: Data_Sheet_1.docx-5-BACH1
Caption: the AUC (Lobo, 2007) obtained on different data resources and different classification models in **Supplementary Material**  Click here for additional data file
Genes (11): SRF, CREBBP, HCFC1, ELK1, NCOR1, SIN3A, NRF1, JUND, FOXA1, TCF12, ZBTB7A

Column: Data_Sheet_1.docx-5-BCL3
Caption: the AUC (Lobo, 2007) obtained on different data resources and different classification models in **Supplementary Material**  Click here for additional data file
Genes (11): SMARCB1, ZEB1, TCF3, HDAC1, FOXA2, NFATC1, CTCF, KAT2B, PML, ELK4, STAT1

Column: Data_Sheet_1.docx-5-BRCA1
Caption: the AUC (Lobo, 2007) obtained on different data resources and different classification models in **Supplementary Material**  Click here for additional data file
Genes (11): TCF7L2, EP300, ZNF143, CUX1, POU2F2, MAX, FOXM1, SP1, STAT3, NFIC, HDAC2

Column: Data_Sheet_1.docx-5-CBX8
Caption: the AUC (Lobo, 2007) obtained on different data resources and different classification models in **Supplementary Material**  Click here for additional data file
Genes (11): ZNF217, ESRRA, FOXP2, STAT5A, PRDM1, TEAD4, NFYA, SP2, MAZ, HNF4A, E2F1

Column: Data_Sheet_1.docx-7-ARID3A
Caption: the AUC (Lobo, 2007) obtained on different data resources and different classification models in **Supplementary Material**  Click here for additional data file
Genes (11): SREBF1, EZH2, E2F6, CEBPD, GATA2, RXRA, YY1, IRF3, MYBL2, TAL1, NR2F2

Column: Data_Sheet_1.docx-7-ATF1
Caption: the AUC (Lobo, 2007) obtained on different data resources and different classification models in **Supplementary Material**  Click here for additional data file
Genes (11): ZBTB7A, TBP, SIN3A, EGR1, GATA3, FOS, JUN, NRF1, MYC, CHD4, SREBF2

Column: Data_Sheet_1.docx-7-ATF2
Caption: the AUC (Lobo, 2007) obtained on different data resources and different classification models in **Supplementary Material**  Click here for additional data file
Genes (11): ELF1, SMARCA4, PAX5, FOSL1, TCF12, ZNF143, CREB1, JUND, SRF, NCOR1, HCFC1

Column: Data_Sheet_1.docx-7-BACH1
Caption: the AUC (Lobo, 2007) obtained on different data resources and different classification models in **Supplementary Material**  Click here for additional data file
Genes (10): HDAC1, KAT2B, CREBBP, STAT1, ELK1, NFATC1, SMARCB1, TCF7L2, PML, FOSL2

Column: Data_Sheet_1.docx-7-BCL3
Caption: the AUC (Lobo, 2007) obtained on different data resources and different classification models in **Supplementary Material**  Click here for additional data file
Genes (10): MAX, RELA, TEAD4, NFIC, CTCF, HDAC2, FOXA2, ELK4, STAT3, SP1

Column: Data_Sheet_1.docx-7-BRCA1
Caption: the AUC (Lobo, 2007) obtained on different data resources and different classification models in **Supplementary Material**  Click here for additional data file
Genes (10): REST, MAZ, SP2, NFYA, HNF4A, FOXM1, TRIM28, STAT5A, CUX1, EP300

Column: Data_Sheet_1.docx-7-CBX8
Caption: the AUC (Lobo, 2007) obtained on different data resources and different classification models in **Supplementary Material**  Click here for additional data file
Genes (10): IKZF1, SP4, GABPA, USF1, ESRRA, NFYB, E2F1, RFX5, MTA3, SUZ12

Column: Data_Sheet_1.docx-7-CEBPB
Caption: the AUC (Lobo, 2007) obtained on different data resources and different classification models in **Supplementary Material**  Click here for additional data file
Genes (10): SPI1, IRF1, GATA1, RUNX3, TAF1, MXI1, ETS1, NR2C2, E2F4, USF2

Column: Data_Sheet_1.docx-9-ARID3A
Caption: the AUC (Lobo, 2007) obtained on different data resources and different classification models in **Supplementary Material**  Click here for additional data file
Genes (11): EZH2, TBP, SMARCA4, CEBPD, NRF1, SRF, E2F6, ZBTB7A, MYC, JUN, GATA2

Column: Data_Sheet_1.docx-9-ATF1
Caption: the AUC (Lobo, 2007) obtained on different data resources and different classification models in **Supplementary Material**  Click here for additional data file
Genes (11): ZEB1, CHD4, GATA3, EGR1, JUND, NCOR1, FOS, PML, SMARCB1, STAT1, TCF12

Column: Data_Sheet_1.docx-9-ATF2
Caption: the AUC (Lobo, 2007) obtained on different data resources and different classification models in **Supplementary Material**  Click here for additional data file
Genes (11): HCFC1, RELA, ELF1, SP1, KAT2B, FOSL1, NFATC1, ZNF143, TCF7L2, CREB1, STAT2

Column: Data_Sheet_1.docx-9-BACH1
Caption: the AUC (Lobo, 2007) obtained on different data resources and different classification models in **Supplementary Material**  Click here for additional data file
Genes (10): ELK1, MAX, REST, SP2, STAT3, FOSL2, HDAC1, NFIC, TEAD4, CREBBP

Column: Data_Sheet_1.docx-9-BCL3
Caption: the AUC (Lobo, 2007) obtained on different data resources and different classification models in **Supplementary Material**  Click here for additional data file
Genes (10): STAT5A, CTCF, HDAC2, FOXA2, ELK4, TRIM28, SP4, NFYA, MAZ, RFX5

Column: Data_Sheet_1.docx-9-BRCA1
Caption: the AUC (Lobo, 2007) obtained on different data resources and different classification models in **Supplementary Material**  Click here for additional data file
Genes (10): EP300, CUX1, RUNX3, HNF4A, MTA3, USF1, SPI1, NFYB, SUZ12, FOXM1

Column: Data_Sheet_1.docx-9-CBX8
Caption: the AUC (Lobo, 2007) obtained on different data resources and different classification models in **Supplementary Material**  Click here for additional data file
Genes (10): RXRA, NR2C2, MXI1, E2F1, USF2, SREBF1, IRF1, ESRRA, GABPA, TAF1

Column: Data_Sheet_1.docx-9-CEBPB
Caption: the AUC (Lobo, 2007) obtained on different data resources and different classification models in **Supplementary Material**  Click here for additional data file
Genes (10): E2F4, IRF3, SREBF2, MYBL2, NR2F2, YY1, TAL1, GATA1, SIN3A, ETS1

Column: Data_Sheet_1.docx-11-ARID3A
Caption: the AUC (Lobo, 2007) obtained on different data resources and different classification models in **Supplementary Material**  Click here for additional data file
Genes (11): NFYB, IKZF1, USF2, GABPA, MTA3, CEBPD, TAF1, SPI1, RFX5, E2F6, EZH2

Column: Data_Sheet_1.docx-11-ATF1
Caption: the AUC (Lobo, 2007) obtained on different data resources and different classification models in **Supplementary Material**  Click here for additional data file
Genes (11): IRF1, TAL1, YY1, GATA1, MXI1, RXRA, FOS, NR2C2, SREBF1, EGR1, CHD4

Column: Data_Sheet_1.docx-11-ATF2
Caption: the AUC (Lobo, 2007) obtained on different data resources and different classification models in **Supplementary Material**  Click here for additional data file
Genes (11): CREB1, IRF3, MYBL2, SIN3A, TBP, ELF1, SREBF2, GATA2, NR2F2, ZBTB7A, FOSL1

Column: Data_Sheet_1.docx-11-BACH1
Caption: the AUC (Lobo, 2007) obtained on different data resources and different classification models in **Supplementary Material**  Click here for additional data file
Genes (11): FOSL2, JUN, TCF12, MYC, NRF1, SMARCA4, GATA3, ZNF143, SRF, ELK1, CREBBP

Column: Data_Sheet_1.docx-11-BCL3
Caption: the AUC (Lobo, 2007) obtained on different data resources and different classification models in **Supplementary Material**  Click here for additional data file
Genes (10): CTCF, NCOR1, PAX5, FOXA1, TCF7L2, STAT1, JUND, ELK4, SMARCB1, HCFC1

Column: Data_Sheet_1.docx-11-BRCA1
Caption: the AUC (Lobo, 2007) obtained on different data resources and different classification models in **Supplementary Material**  Click here for additional data file
Genes (10): TEAD4, KAT2B, HDAC1, FOXA2, EP300, NFATC1, STAT3, CUX1, PML, SP1

Column: Data_Sheet_1.docx-11-CBX8
Caption: the AUC (Lobo, 2007) obtained on different data resources and different classification models in **Supplementary Material**  Click here for additional data file
Genes (10): SP2, TRIM28, MAX, NFIC, STAT5A, RELA, ESRRA, HDAC2, E2F1, FOXM1

Column: Data_Sheet_1.docx-11-CEBPB
Caption: the AUC (Lobo, 2007) obtained on different data resources and different classification models in **Supplementary Material**  Click here for additional data file
Genes (10): FOXP2, USF1, E2F4, HNF4A, NFYA, REST, ETS1, SP4, MAZ, SUZ12

Column: Data_Sheet_1.docx-13-ARID3A
Caption: the AUC (Lobo, 2007) obtained on different data resources and different classification models in **Supplementary Material**  Click here for additional data file
Genes (11): CEBPD, MYC, EZH2, GATA2, TAL1, E2F6, YY1, SIN3A, JUN, SREBF2, NRF1

Column: Data_Sheet_1.docx-13-ATF1
Caption: the AUC (Lobo, 2007) obtained on different data resources and different classification models in **Supplementary Material**  Click here for additional data file
Genes (11): CHD4, JUND, ZBTB7A, PAX5, NCOR1, SMARCA4, EGR1, FOS, GATA3, TBP, SRF

Column: Data_Sheet_1.docx-13-ATF2
Caption: the AUC (Lobo, 2007) obtained on different data resources and different classification models in **Supplementary Material**  Click here for additional data file
Genes (11): SMARCB1, KAT2B, PML, TCF12, NFATC1, ZEB1, ELF1, STAT1, CREB1, FOSL1, HCFC1

Column: Data_Sheet_1.docx-13-BACH1
Caption: the AUC (Lobo, 2007) obtained on different data resources and different classification models in **Supplementary Material**  Click here for additional data file
Genes (11): ZNF143, STAT2, MAX, TCF7L2, SP1, RELA, HDAC1, CREBBP, NFIC, FOSL2, ELK1

Column: Data_Sheet_1.docx-13-BCL3
Caption: the AUC (Lobo, 2007) obtained on different data resources and different classification models in **Supplementary Material**  Click here for additional data file
Genes (10): SP2, REST, CTCF, MAZ, HDAC2, ELK4, STAT3, TEAD4, NFYA, FOXA2

Column: Data_Sheet_1.docx-13-BRCA1
Caption: the AUC (Lobo, 2007) obtained on different data resources and different classification models in **Supplementary Material**  Click here for additional data file
Genes (10): EP300, CUX1, FOXM1, STAT5A, HNF4A, NFYB, TRIM28, RFX5, MTA3, SP4

Column: Data_Sheet_1.docx-13-CBX8
Caption: the AUC (Lobo, 2007) obtained on different data resources and different classification models in **Supplementary Material**  Click here for additional data file
Genes (10): MXI1, IRF1, USF1, SUZ12, GABPA, E2F1, NR2C2, ESRRA, RUNX3, SPI1

Column: Data_Sheet_1.docx-13-CEBPB
Caption: the AUC (Lobo, 2007) obtained on different data resources and different classification models in **Supplementary Material**  Click here for additional data file
Genes (10): TAF1, MYBL2, USF2, IRF3, SREBF1, E2F4, GATA1, ETS1, NR2F2, RXRA

Column: Data_Sheet_1.docx-15-ARID3A
Caption: the AUC (Lobo, 2007) obtained on different data resources and different classification models in **Supplementary Material**  Click here for additional data file
Genes (11): RXRA, CHD4, TCF12, ZEB1, GATA2, STAT1, NR2C2, IRF3, EGR1, FOS, MXI1

Column: Data_Sheet_1.docx-15-ATF1
Caption: the AUC (Lobo, 2007) obtained on different data resources and different classification models in **Supplementary Material**  Click here for additional data file
Genes (11): FOSL2, TCF7L2, MYBL2, GATA3, ZNF143, NR2F2, CREB1, JUN, STAT2, ELF1, SIN3A

Column: Data_Sheet_1.docx-15-ATF2
Caption: the AUC (Lobo, 2007) obtained on different data resources and different classification models in **Supplementary Material**  Click here for additional data file
Genes (10): SMARCB1, STAT3, HCFC1, NRF1, FOXA1, JUND, CREBBP, TEAD4, MYC, ELK1

Column: Data_Sheet_1.docx-15-BACH1
Caption: the AUC (Lobo, 2007) obtained on different data resources and different classification models in **Supplementary Material**  Click here for additional data file
Genes (10): CTCF, SP1, KAT2B, ELK4, TRIM28, NCOR1, HDAC1, STAT5A, PAX5, FOXA2

Column: Data_Sheet_1.docx-15-BRCA1
Caption: the AUC (Lobo, 2007) obtained on different data resources and different classification models in **Supplementary Material**  Click here for additional data file
Genes (10): NFATC1, SUZ12, MAX, EP300, USF1, HDAC2, SP4, PML, FOXM1, CUX1

Column: Data_Sheet_1.docx-15-CBX8
Caption: the AUC (Lobo, 2007) obtained on different data resources and different classification models in **Supplementary Material**  Click here for additional data file
Genes (10): E2F1, TAF1, FOXP2, NFIC, ESRRA, RELA, MAZ, SPI1, USF2, HNF4A

Column: Data_Sheet_1.docx-15-CEBPB
Caption: the AUC (Lobo, 2007) obtained on different data resources and different classification models in **Supplementary Material**  Click here for additional data file
Genes (10): YY1, REST, ETS1, MEF2A, SREBF1, TAL1, E2F4, NFYA, GABPA, IKZF1

Column: Data_Sheet_1.docx-15-CEBPD
Caption: the AUC (Lobo, 2007) obtained on different data resources and different classification models in **Supplementary Material**  Click here for additional data file
Genes (10): E2F6, IRF1, GATA1, SRF, ZBTB7A, EZH2, RFX5, MTA3, NFYB, TBP

Column: Data_Sheet_1.docx-17-ARID3A
Caption: the AUC (Lobo, 2007) obtained on different data resources and different classification models in **Supplementary Material**  Click here for additional data file
Genes (11): MTA3, REST, CEBPB, NFYB, USF2, E2F4, TAF1, IRF3, EZH2, SPI1, GATA2

Column: Data_Sheet_1.docx-17-ATF1
Caption: the AUC (Lobo, 2007) obtained on different data resources and different classification models in **Supplementary Material**  Click here for additional data file
Genes (11): NR2C2, JUN, YY1, E2F6, CEBPD, TAL1, SREBF1, RFX5, GATA3, MXI1, FOS

Column: Data_Sheet_1.docx-17-ATF2
Caption: the AUC (Lobo, 2007) obtained on different data resources and different classification models in **Supplementary Material**  Click here for additional data file
Genes (11): FOSL1, ZBTB7A, CHD4, NR2F2, MYBL2, JUND, HCFC1, EGR1, SREBF2, TBP, RXRA

Column: Data_Sheet_1.docx-17-ATF3
Caption: the AUC (Lobo, 2007) obtained on different data resources and different classification models in **Supplementary Material**  Click here for additional data file
Genes (11): KAT2B, TCF12, MYC, CREB1, SIN3A, ZEB1, ELF1, SRF, FOSL2, HDAC1, NRF1

Column: Data_Sheet_1.docx-17-BACH1
Caption: the AUC (Lobo, 2007) obtained on different data resources and different classification models in **Supplementary Material**  Click here for additional data file
Genes (11): CREBBP, HDAC2, MAX, STAT1, ZNF143, PML, NCOR1, TCF7L2, SMARCA4, FOXA2, ELK1

Column: Data_Sheet_1.docx-17-BCL3
Caption: the AUC (Lobo, 2007) obtained on different data resources and different classification models in **Supplementary Material**  Click here for additional data file
Genes (10): CTCF, NFATC1, SMARCB1, MAZ, TEAD4, HNF4A, POU2F2, FOXM1, ELK4, STAT2

Column: Data_Sheet_1.docx-17-BRCA1
Caption: the AUC (Lobo, 2007) obtained on different data resources and different classification models in **Supplementary Material**  Click here for additional data file
Genes (10): EP300, PRDM1, IKZF1, TRIM28, MEF2A, GABPA, NFIC, STAT3, CUX1, SP1

Column: Data_Sheet_1.docx-17-CBX8
Caption: the AUC (Lobo, 2007) obtained on different data resources and different classification models in **Supplementary Material**  Click here for additional data file
Genes (10): MEF2C, NFYA, ETS1, IRF1, USF1, RELA, E2F1, SUZ12, SP4, GATA1

Column: Data_Sheet_1.docx-19-ARID3A
Caption: the AUC (Lobo, 2007) obtained on different data resources and different classification models in **Supplementary Material**  Click here for additional data file
Genes (11): SREBF1, GABPA, CEBPD, E2F6, USF2, MXI1, RUNX3, EZH2, TAF1, NR2C2, IRF1

Column: Data_Sheet_1.docx-19-ATF1
Caption: the AUC (Lobo, 2007) obtained on different data resources and different classification models in **Supplementary Material**  Click here for additional data file
Genes (11): RXRA, SREBF2, TAL1, YY1, EGR1, CHD4, NR2F2, IRF3, MYBL2, FOS, GATA1

Column: Data_Sheet_1.docx-19-ATF2
Caption: the AUC (Lobo, 2007) obtained on different data resources and different classification models in **Supplementary Material**  Click here for additional data file
Genes (11): SRF, JUN, FOSL1, CREB1, ELF1, MYC, NRF1, ZBTB7A, SIN3A, GATA2, TBP

Column: Data_Sheet_1.docx-19-BACH1
Caption: the AUC (Lobo, 2007) obtained on different data resources and different classification models in **Supplementary Material**  Click here for additional data file
Genes (11): JUND, SMARCA4, TCF12, ZNF143, GATA3, STAT1, NCOR1, FOSL2, PAX5, ELK1, CREBBP

Column: Data_Sheet_1.docx-19-BCL3
Caption: the AUC (Lobo, 2007) obtained on different data resources and different classification models in **Supplementary Material**  Click here for additional data file
Genes (10): FOXA1, NFATC1, HCFC1, ELK4, TCF7L2, SMARCB1, KAT2B, CTCF, PML, STAT2

Column: Data_Sheet_1.docx-19-BRCA1
Caption: the AUC (Lobo, 2007) obtained on different data resources and different classification models in **Supplementary Material**  Click here for additional data file
Genes (10): SP1, MAX, HDAC1, NFIC, FOXA2, RELA, TEAD4, EP300, CUX1, STAT3

Column: Data_Sheet_1.docx-19-CBX8
Caption: the AUC (Lobo, 2007) obtained on different data resources and different classification models in **Supplementary Material**  Click here for additional data file
Genes (10): NFYA, MAZ, ESRRA, REST, SP4, TRIM28, FOXM1, E2F1, STAT5A, HDAC2

Column: Data_Sheet_1.docx-19-CEBPB
Caption: the AUC (Lobo, 2007) obtained on different data resources and different classification models in **Supplementary Material**  Click here for additional data file
Genes (10): RFX5, E2F4, ETS1, HNF4A, NFYB, MTA3, USF1, SUZ12, SPI1, FOXP2

Column: Data_Sheet_1.docx-21-ARID3A
Caption: the AUC (Lobo, 2007) obtained on different data resources and different classification models in **Supplementary Material**  Click here for additional data file
Genes (11): SPI1, RUNX3, MXI1, IRF3, GATA2, CEBPD, EZH2, USF1, E2F6, NR2C2, SUZ12

Column: Data_Sheet_1.docx-21-ATF1
Caption: the AUC (Lobo, 2007) obtained on different data resources and different classification models in **Supplementary Material**  Click here for additional data file
Genes (11): MYBL2, SREBF1, NR2F2, TAF1, JUN, USF2, FOS, CHD4, EGR1, RXRA, GATA3

Column: Data_Sheet_1.docx-21-ATF2
Caption: the AUC (Lobo, 2007) obtained on different data resources and different classification models in **Supplementary Material**  Click here for additional data file
Genes (11): NRF1, HCFC1, TAL1, CREB1, JUND, ELF1, FOSL1, SREBF2, YY1, MYC, SIN3A

Column: Data_Sheet_1.docx-21-BACH1
Caption: the AUC (Lobo, 2007) obtained on different data resources and different classification models in **Supplementary Material**  Click here for additional data file
Genes (11): SRF, SMARCA4, ZBTB7A, KAT2B, CREBBP, FOSL2, ELK1, PML, NCOR1, TBP, HDAC1

Column: Data_Sheet_1.docx-21-BCL3
Caption: the AUC (Lobo, 2007) obtained on different data resources and different classification models in **Supplementary Material**  Click here for additional data file
Genes (11): ELK4, ZEB1, NFATC1, FOXA2, TCF12, MAX, CTCF, SMARCB1, STAT1, HDAC2, POU2F2

Column: Data_Sheet_1.docx-21-BRCA1
Caption: the AUC (Lobo, 2007) obtained on different data resources and different classification models in **Supplementary Material**  Click here for additional data file
Genes (11): RELA, HNF4A, MAZ, CUX1, STAT2, TCF7L2, FOXM1, ZNF143, EP300, NFIC, SP1

Column: Data_Sheet_1.docx-21-CBX8
Caption: the AUC (Lobo, 2007) obtained on different data resources and different classification models in **Supplementary Material**  Click here for additional data file
Genes (11): MEF2A, IKZF1, E2F1, GABPA, TEAD4, STAT3, NFYA, REST, ZNF143, ESRRA, SP2

Column: Data_Sheet_1.docx-21-CEBPB
Caption: the AUC (Lobo, 2007) obtained on different data resources and different classification models in **Supplementary Material**  Click here for additional data file
Genes (10): E2F4, SP4, MTA3, ETS1, TRIM28, NFYB, GATA1, STAT5A, IRF1, RFX5

Column: Data_Sheet_1.docx-23-ARID3A
Caption: the AUC (Lobo, 2007) obtained on different data resources and different classification models in **Supplementary Material**  Click here for additional data file
Genes (11): MYC, JUN, CHD4, SIN3A, FOS, NRF1, GATA3, SRF, ZBTB7A, TBP, EGR1

Column: Data_Sheet_1.docx-23-ATF1
Caption: the AUC (Lobo, 2007) obtained on different data resources and different classification models in **Supplementary Material**  Click here for additional data file
Genes (11): ZEB1, TCF12, JUND, ELF1, NCOR1, CREB1, SMARCB1, STAT1, PAX5, HCFC1, FOXA1

Column: Data_Sheet_1.docx-23-ATF2
Caption: the AUC (Lobo, 2007) obtained on different data resources and different classification models in **Supplementary Material**  Click here for additional data file
Genes (11): CREBBP, TCF7L2, FOXA2, HDAC1, SP1, NFATC1, ZNF143, ELK1, STAT2, PML, KAT2B

Column: Data_Sheet_1.docx-23-BACH1
Caption: the AUC (Lobo, 2007) obtained on different data resources and different classification models in **Supplementary Material**  Click here for additional data file
Genes (10): ELK4, PRDM1, MAX, TEAD4, SP2, FOXM1, HDAC2, NFIC, STAT3, CTCF

Column: Data_Sheet_1.docx-23-BRCA1
Caption: the AUC (Lobo, 2007) obtained on different data resources and different classification models in **Supplementary Material**  Click here for additional data file
Genes (10): TRIM28, FOXP2, NFYA, HNF4A, RELA, MAZ, EP300, CUX1, STAT5A, SP4

Column: Data_Sheet_1.docx-23-CBX8
Caption: the AUC (Lobo, 2007) obtained on different data resources and different classification models in **Supplementary Material**  Click here for additional data file
Genes (10): MTA3, SPI1, ESRRA, SUZ12, REST, USF1, NFYB, E2F1, GABPA, IKZF1

Column: Data_Sheet_1.docx-23-CEBPB
Caption: the AUC (Lobo, 2007) obtained on different data resources and different classification models in **Supplementary Material**  Click here for additional data file
Genes (10): TAF1, MXI1, GATA1, IRF1, NR2C2, ETS1, USF2, E2F4, RFX5, SREBF1

Column: Data_Sheet_1.docx-23-CEBPD
Caption: the AUC (Lobo, 2007) obtained on different data resources and different classification models in **Supplementary Material**  Click here for additional data file
Genes (10): YY1, IRF3, EZH2, MYBL2, GATA2, E2F6, TAL1, RXRA, NR2F2, SREBF2

Column: Data_Sheet_1.docx-25-ARID3A
Caption: the AUC (Lobo, 2007) obtained on different data resources and different classification models in **Supplementary Material**  Click here for additional data file
Genes (10): ELF1, STAT5A, CREB1, MAX, TRIM28, HDAC1, POU2F2, NFIC, SP4, FOSL2

Column: Data_Sheet_1.docx-25-ATF2
Caption: the AUC (Lobo, 2007) obtained on different data resources and different classification models in **Supplementary Material**  Click here for additional data file
Genes (10): NFYA, RELA, MAZ, ELK1, USF1, CREBBP, SPI1, SUZ12, FOXA2, HDAC2

Column: Data_Sheet_1.docx-25-BACH1
Caption: the AUC (Lobo, 2007) obtained on different data resources and different classification models in **Supplementary Material**  Click here for additional data file
Genes (10): ELK4, SREBF1, FOXM1, USF2, TAF1, CTCF, MTA3, NFYB, REST, IKZF1

Column: Data_Sheet_1.docx-25-BRCA1
Caption: the AUC (Lobo, 2007) obtained on different data resources and different classification models in **Supplementary Material**  Click here for additional data file
Genes (10): YY1, MXI1, IRF1, CUX1, RFX5, TAL1, SREBF2, NR2C2, GABPA, EP300

Column: Data_Sheet_1.docx-25-CBX8
Caption: the AUC (Lobo, 2007) obtained on different data resources and different classification models in **Supplementary Material**  Click here for additional data file
Genes (10): GATA1, ZBTB7A, RXRA, ESRRA, MYBL2, SRF, TBP, E2F1, IRF3, NR2F2

Column: Data_Sheet_1.docx-25-CEBPB
Caption: the AUC (Lobo, 2007) obtained on different data resources and different classification models in **Supplementary Material**  Click here for additional data file
Genes (10): ZEB1, NRF1, GATA2, E2F4, MYC, SIN3A, STAT1, JUN, TCF12, ETS1

Column: Data_Sheet_1.docx-25-CEBPD
Caption: the AUC (Lobo, 2007) obtained on different data resources and different classification models in **Supplementary Material**  Click here for additional data file
Genes (10): NCOR1, PAX5, GATA3, ZNF143, TCF7L2, E2F6, STAT2, SMARCB1, JUND, EZH2

Column: Data_Sheet_1.docx-25-CHD4
Caption: the AUC (Lobo, 2007) obtained on different data resources and different classification models in **Supplementary Material**  Click here for additional data file
Genes (9): EGR1, STAT3, TEAD4, KAT2B, SP1, PML, FOS, HCFC1, NFATC1
